Source: Rummagene, which extracts columns of genes from supplementary tables. Genes are given as human symbols even where the study used another organism, and not in the table's order.

Genes (21): ADAT3, ANG, BAGE, BLOC1S5, FASTKD5, H2AC7, HOXC4, ITGA1, KLHL23, NME1, NUP62, PEG3, RBM12, RTL10, SPESP1, SULT1A3, SULT1A4, TMED7, TNFSF12-TNFSF13, TRIM6-TRIM34, ZBED1
Column: 1471-2164-9-456.nxml--Gene_1
Caption: a whole genome analysis for alternative splicing events based on human cDNAs and ESTs [**1**]  Gene pairs in human genome that share most 5' exons and promoters with little coding similaritiesLEPRPHOSPHO2HYAL3TICAM2PELOTXNDC5HIST1H3DDNAJC25TRIM6HOXC6RNASE4NOX5GIYD2GIYD1TNFSF12NME1-NME2IL4I1ZIM2SCAMP4UBOX5CPNE1BAGE4GNB1LDHRSX

Genes (24): BAGE4, CPNE1, DHRSX, DNAJC25, GNB1L, H3C4, HOXC6, HYAL3, IL4I1, LEPR, NME1-NME2, NOX5, PELO, PHOSPHO2, RNASE4, SCAMP4, SLX1A, SLX1B, TICAM2, TNFSF12, TRIM6, TXNDC5, UBOX5, ZIM2
Column: 1471-2164-9-456.nxml--Gene_2

Paper: PMC2568002
